Paper: PMC6826124
Gene lists read by software from the paper's tables and supplementary files (Rummagene). Names were converted to human gene symbols, whatever the organism studied; row order is not kept.

Column: ACEL-18-e13022-s001.doc-0-Target_gene
Caption: find potential candidate miRNAs involved in protecting HO‐1. Among the 2,668 miRNAs detected (Figure **S1**)  Click here for additional data file
Genes (218): ABCB7, ABCD2, ACBD5, ADGRA3, ADGRG2, ADNP, AGO2, AKIRIN1, ALX1, AP3M1, ARHGAP24, ARHGEF12, ARMCX1, BAHD1, BCL11B, BCL2, BCL7A, BNC2, BOLL, BRWD3, C11orf87, CADM1, CADM2, CASKIN1, CBX4, CCL1, CD47, CDC25A, CHD7, CHIC1, CNOT6, CNTFR, CPEB3, CREBRF, CRLS1, CRYBG2, CSRNP3, CXCL10, DAG1, DMRTC1B, DNAAF9, DNAJA2, DNAJC16, DUSP8, EGR3, EHD1, ELF2, EPHA4, ESYT2, FAM107B, FASLG, FBXO11, FCHO2, FIRRM, FMN1, FOXG1, FRS2, FTO, FZD8, GABPB2, GABRB2, GATA2, GATAD2B, GLYR1, HGF, HNRNPK, HNRNPU, HRK, HS3ST1, IFFO2, IL12A, IL6R, JAG1, JPH1, KBTBD6, KBTBD7, KCNA1, KCNK10, KDM7A, KLF6, KLHL15, KLHL42, KPNA4, KRIT1, LCOR, LRRC57, MAP2K3, MAP3K1, MAPK1, MBNL1, MCAM, MEF2C, MEGF9, MIA3, MINDY2, MOSMO, MPRIP, MSL1, MSX1, MTAP, MTMR12, MYO5A, MYT1L, NAA50, NBEA, NECTIN3, NFIA, NFIB, NIPBL, NKX6-1, NOTCH2, NPAS3, NTF3, OLR1, OSR1, PAG1, PAIP2B, PBRM1, PCBD1, PCBP2, PCSK6, PDZD2, PDZD8, PELI1, PHF14, PIK3R1, PITX2, PJA2, PLAG1, PLD1, PLEKHA1, POC1B, POM121C, PPP1R3A, PPP1R3B, PPP3CA, PRP4K, PSPC1, PSRC1, PTGR3, PURA, PURB, PURG, RAB11A, RALGPS2, RASA1, RASGRP1, RBMS3, RBPJ, RECK, RELCH, RNF111, RNF20, RNF24, RNFT1, ROBO2, ROR1, RPP25, RPS6KA3, RTF1, SATB1, SCML2, SCRN1, SEC22C, SEMA3A, SERP1, SESN3, SGMS2, SKI, SLC10A7, SLC30A10, SMAD7, SMARCD1, SNX29, SOWAHC, SOX2, SOX5, SOX7, SPART, SPPL3, SPRY1, SPRY2, SRL, SRSF3, STAG2, STAT3, STK40, STRN, SUZ12, TAGAP, TERF2, TESK2, TGFBI, TGFBR2, THBD, THRB, TIAM1, TMEM170A, TNKS, TNPO1, TNRC6B, TNS1, TRAPPC8, TRIM33, TRPM7, UBE2D3, UNC80, UNKL, VCL, WNT2B, WWP1, XKR6, YOD1, ZCCHC3, ZFP36L2, ZKSCAN5, ZNF367, ZNF704
